Paper: PMC7904950 (part 2 of 2)
Gene lists read by software from the paper's tables and supplementary files (Rummagene). Names were converted to human gene symbols, whatever the organism studied; row order is not kept.

Column: 41467_2021_21542_MOESM5_ESM.xlsx-Sheet1-Unnamed_36
Caption: After stringent quality control, we identified 9**2**  Supplementary Data 2
Genes (210): MBD4 SERPINA4 PARK7 CST2 PRTN3 GAPDH PLA2G2A ADIPOQ ANGPTL3 SFRP1 NMT1 SPOCK1 APCS CST6 IGFBP2 KLK7 THBS4 CFH CTSC CCL3 COL18A1 C2 IGFBP1 KPNA2 ANG ESAM A2M PA2G4 SERPINF2 ANGPT1 GSN CAPN1 POR NAAA TNFRSF17 SPINT1 MAPK8 VTA1 H2AZ1 C9 PTN LILRB2 SEMA3A ANXA2 FCER2 FCGR3B FGF1 CFB LILRB1 TLR2 IGFBP7 FGF19 SLPI AGT CXCL5 FCN2 TK1 BMP1 C5 SPINT2 SHBG STIP1 POMC SEMA3E CD109 C3 HMGB1 SERPING1 CHRDL1 DCTPP1 CHIT1 CDH5 CD36 CFHR5 SCARF2 IL17RD CTSA GDI2 LDHB NCAM1 LMNB1 SH2D1A CNTFR MRC2 SERPINC1 GZMA IGF1 CHL1 CNTN1 SYNCRIP PGLYRP1 CTSG CCL14 APC IGF2R CAT HAT1 DDC CRP CHEK1 REN EIF4A3 PRKCA ERAP1 NID1 AK1 CKB MIF MDK LYZ ICOSLG PLA2G7 FUT3 INHBA CTF1 TFPI HSD17B10 CCDC80 IGFBP3 CST3 NME2 F9 TACSTD2 MATN2 CFP CKM SERPIND1 CCL18 SPARC CTSV IGFBP4 STC1 SERPINA7 APOE DKK1 TGFBI GSTP1 CFI IGFBP6 PEBP1 PPBP CNTN2 CCL16 TF VCAM1 MPL CLEC11A KLKB1 DKK3 SSRP1 EPHA2 S100A9 PTK6 SIGLEC14 PCSK9 MFGE8 ZAP70 B2M AHSG APP KLK11 SNX4 FETUB IL1RAP TPT1 F2 LYVE1 ADAMTS13 CXCL12 PLG APOD MATN3 PSMA6 F10 BST1 IL6R C1S TNFRSF13B THBS2 CD163 APOB TNC PFDN5 IL6ST IL18BP IGFBP5 EFNA5 HNRNPAB ACY1 MAPKAPK3 MBL2 MRC1 CA1 TNFSF15 EPHB2 MDH1 ANXA1 ERP29 TFF3 PRKCB NRP1 FN1 C7 MAPK3 LEP MMP13 GFRA2 MIA DSG1 SELL

Column: 41467_2021_21542_MOESM5_ESM.xlsx-Sheet1-Unnamed_38
Caption: After stringent quality control, we identified 9**2**  Supplementary Data 2
Genes (49): INHBA CTSG ARID3A ERAP1 AHSG LEP APOB SELE MPO SPOCK1 CA6 CX3CL1 ACY1 ADIPOQ CHIT1 S100A9 DKK3 MB THBS2 FABP3 POR EGFR EPHA2 GPT ENPP7 THBS4 IBSP GAPDH CST3 PFDN5 MIF CTSV PI3 IGFBP1 APOE CD84 PRTN3 GPNMB MDH1 SEMA3A ERBB2 WFIKKN2 REN ADAM9 MMP9 A2M FSTL3 AIF1 IDUA

Column: 41467_2021_21542_MOESM5_ESM.xlsx-Sheet1-Unnamed_40
Caption: After stringent quality control, we identified 9**2**  Supplementary Data 2
Genes (360): MMP12 ANXA2 PI3 MICB MFGE8 SPINT1 NRP1 APOE APCS SERPINE2 CCL18 LTA4H ESM1 CCL15 PLAUR MRC1 TGFBI CTSS BCAM CHL1 CTSH PARK7 CCL16 CD55 CFH SPARCL1 HNRNPAB WFIKKN2 PDGFRB FUT3 PGF AHSG PTN ESAM CCL3L1 FGF7 GDI2 MRC2 SERPINE1 IL7 IL5RA CCL14 AK1 LILRB1 VEGFA GNLY C5 PYY TF CD209 ULBP3 FLRT1 ESD CFI IGFBP3 GP1BA JAML DKK1 C9 ADAM12 NRXN3 MBL2 THBS2 CCN2 GFRA2 LTF SERPINA4 MAP2K2 ICOSLG ANG CST7 TIE1 CST6 NAGK MET AGRP ALCAM FCRL3 MMP13 CNTN2 IL6R FLT4 CCDC80 MMP3 SPON1 ANGPT1 IL11RA RPS27A DPT AGT KLKB1 CST5 NTN4 RELT BOC ADAMTS5 CCL28 PCSK7 LSAMP BMP6 IL18R1 CCL3 FCGR3B ENTPD1 MPL IGFBP7 ADGRE2 CCL25 HBEGF IGFBP4 F10 IL33R ADIPOQ TNFAIP6 CRK TYRO3 CCL5 TNFRSF6B MMP7 CCL11 CKM LILRB2 CDNF CSK GHR DDC LMNB1 SIGLEC7 NAPA IL12RB2 PTHLH C2 ERAP1 NME2 KLK7 CCL8 CD33 HAPLN1 IL17RD CCL27 CD109 PRSS22 CRTAM EFNB3 KLK14 KDR TNFRSF21 TNFRSF17 IDUA IL16 CLEC11A SLITRK5 IL17RA ACP1 SFRP1 CTSZ PRLR NCR3 SHBG CD200 SLAMF6 MDH1 NAAA CTSC HP TNFRSF19 COLEC11 TNFSF14 CD36 CNTN4 CA10 CNTFR CCL21 CHST6 PLAT CTSB VEGFC ARPP19 ING1 EPHB2 PPIE LPO SIGLEC14 ICAM1 IGFBP1 NBL1 KYNU PLA2G2A SELL SERPING1 IGF2R MASP1 BST1 COL18A1 ENG LRP8 PRKCB LRIG3 BDNF LGMN CDH1 FOLH1 NID2 IL27RA RET IL10RB PGLYRP1 CNTN5 CRP MMP10 CD274 CD200R1 TNFRSF1B GAPDH SIGLEC9 CCL23 SEMA3E NPPB CPNE1 MMP8 IL17A EDAR NCR1 SELP SCARF2 CST3 DBNL FN1 LEPR IL6ST FETUB APOB FCN1 PCSK9 LYZ CA6 IL15RA LYVE1 CCL17 IGFBP6 IL7R C3 ASAH2 DPP7 CD300C GZMB PLG EIF4A3 PRTN3 CXCL10 TGFB1 ENPP7 EPHA1 GRN CBX5 PROC PIGR ANGPTL3 SPINT2 SLAMF7 CHST15 JAM3 CCN4 DLL1 LGALS3BP SCARF1 MMP9 ADAMTS13 LGALS2 NCAM1 FCER2 RETN CXCL12 FSTL3 CFB FAM107A CX3CL1 TNFRSF11A APOD EPHB6 EPHA2 AKR1A1 CXCL16 IL23R SPOCK2 IGFBP5 CNTN1 CA1 CD48 HAVCR2 XCL1 MIF TPSB2 FGFR3 ENTPD5 FUT5 WFIKKN1 POSTN CCL7 CST2 GSN MIA GFRA1 MAPK14 PDCD1LG2 KLK11 BCAN ROR1 CDON CD4 IL1RAP PLXNC1 SELE CFHR5 GPC5 NRCAM CXCL11 DKK3 CCL4L1 MAPK3 FCN2 PLA2G7 TNFRSF11B HGF CHIT1 FRZB MPO TNC BPI MAPK13 RTN4R SLPI COL23A1 KLK8 UNC5C CCL22 CXCL1 TEK ANGPT2 IL36R THBS4 SMPDL3A TPI1 STC1 CXCL5 CAT C7 NTF3 LY9 IL1R1 ACP5 CA3 GPNMB DCN LGALS4 UNC5D LHB NID1 TNFSF13B PEBP1

Column: 41467_2021_21542_MOESM5_ESM.xlsx-Sheet1-Unnamed_41
Caption: After stringent quality control, we identified 9**2**  Supplementary Data 2
Genes (10): IGFBP2 LEP NPPB PAPPA ADIPOQ MPO SERPINE1 CRP IL6 LEPR

Column: 41467_2021_21542_MOESM5_ESM.xlsx-Sheet1-Unnamed_42
Caption: After stringent quality control, we identified 9**2**  Supplementary Data 2
Genes (247): FST SPARC CDH2 COLEC11 DIABLO SEMA3A IL5 CRLF2 IBSP ENG TNFRSF10A IGF1R SNRPF CD300C GNS CTSH TNFRSF14 NTRK1 KLKB1 ADAMTS13 CDH15 SHBG CDH3 EPHA5 FGFR3 ENTPD1 CNTFR CHST15 STK17B CFB PTHLH CD109 GDF9 CYP3A4 TNFRSF1B PCSK7 RPSA FOLH1 KLK14 CCL25 IL19 CCL16 TLR2 IL3RA CMPK1 CFH CDC42BPB SPARCL1 APOB TEK IL6ST COTL1 CXCL1 CDH12 PIK3CG KLK6 FRZB PPP3R1 KLK12 POMC LRPAP1 SERPINA4 SCGB2A1 OSM SERPING1 PLAUR TPT1 CDH6 STX1A C3 AMH MASP1 NCR3 MDM2 FASLG TNC IL34 C1S FETUB ESD CST5 CKM PRSS27 TYRO3 CHIT1 AURKB CCL23 CD55 CCL28 TNFRSF11A TGFB1 CTSB DKK1 BCL2L1 CCL3L1 CCL14 CCL27 PRLR SIRT2 SLAMF7 PPA1 CTSA SEMA6A TNFRSF11B GRAP2 IL22 FLT3 SERPIND1 CAMK1D SELL IL17RB ROR1 ADIPOQ FN1 PDK1 TXNDC12 MST1R LY9 CTF1 BRF1 DYRK3 DAPK2 KPNA2 GNLY CFHR5 SELE C1QBP OPCML CADM3 MDH1 IL1B ETHE1 WIF1 CD36 DKKL1 SH2D1A SMPDL3A CDH5 BGN AIF1 MICB LGMN CCL1 DKK4 PGK1 ZAP70 MBL2 ICOSLG LAYN NLGN4X PPIB PLG C2 SELP LHB VEGFA INSR MAP2K4 ECE1 HSD17B1 NRXN3 FLT4 NID1 MAP2K2 CCL15 HPGD ABL2 ADCYAP1 ACE2 LCMT1 OCIAD1 HP TNFRSF12A GDF5 JAK2 SERPINF2 EPHB2 PSMA1 CXCL5 WFIKKN2 BMP6 CCL4L1 PFDN5 C7 CA4 RAD51 GSTP1 FGF10 BPI CD209 CD200 DPP7 PLA2G7 SYNCRIP SLC25A18 ANP32B MAPK14 NID2 PDE3A MAPKAPK5 AHSG MSR1 CFP LDHB IL11RA TNFRSF8 ARSB SIGLEC9 MMP8 TNFRSF1A DBNL CKAP2 PLCG1 NCR1 FCRL3 SIGLEC7 NPPA STK16 IL13RA1 LILRB2 L1CAM SET MET TNFSF18 MMP13 TPM2 EPHB4 ULBP3 EIF4EBP2 IL25 LTF CST3 APOE F3 TF TIE1 PDE2A MPO JAM2 SIGLEC14 NPPB KDR ANGPTL3 MAPK8 GOT1 MMEL1 DSG1

Column: 41467_2021_21542_MOESM9_ESM.xlsx-Sheet1-Unnamed_2
Caption: proteins remained significantly associated with GPSBMI after Bonferroni correction in QMDiab (p < 0.05/19; 2.**6**)  Supplementary Data 6
Genes (867): CA2 NRP1 C7 GFRA2 PLG REN PDGFRB KREMEN2 MMP7 IL17RB DKK1 TGFB3 KRAS FCRL3 IL12RB2 DHH FGF10 CRISP3 PDXP UNC5D NCR2 FAM107B THBS4 EDA ROBO2 DKKL1 CNTN4 KIF23 CDC42BPB MBD4 TNFRSF19 PAPPA KIT NPPB PPY CD109 IL17RA NTF3 LIN7B ULBP1 CDH1 CXCL5 A2M SSRP1 ABL1 GHR PES1 CFB LYN GSTA3 XPNPEP1 LGALS3BP TFPI FUT3 IL10RB PDE2A CDH15 SFN CD207 CDH6 CNTN5 APOB VEGFA TNFSF18 OMD MPL TNFRSF1A KDR CKAP2 IL37 TNFRSF4 HAMP SPARC CTF1 ETHE1 TOP1 DNAJC19 KLK12 ADAM12 CNTN1 IL10 IL6ST IL4 CFHR5 PGF C3 JAM3 CDH12 CPE SNRPF IL11 TBK1 ANGPT1 TGFB1 TACSTD2 MAPK8 NR1D1 FGF16 DLL4 POMC CD300C ATP5F1B TNFSF13B CCL3L1 ICAM3 CD22 GPT EIF4A3 TMPRSS15 TG BMPR1A ADAMTS13 ANP32B IGFBP6 RGMB GNLY APOD SEZ6L2 FCN2 ESD TNFRSF17 DAPK2 CSF1 KLKB1 CCL5 CA9 IL36R PCNA PLA2G1B IGFBP4 CHRDL1 F3 IGFBP5 GREM1 IL7 CTSS CALR TPM1 RBM39 CAMK2A NPPA SCARF2 CASP10 CCL4L1 IL1A WFIKKN2 EREG CA3 COTL1 CNTF CRTAM FGF20 CCL7 SEMA6A DPP7 ADAM9 FSTL3 PRSS2 ACVRL1 NAPA ADIPOQ IL20 ROR1 LILRB1 ANXA6 SOD2 MAPKAPK2 CCL20 EFNB3 IL17F SPON1 SH2D1A NTN4 MICB FAP F9 MMP9 JAG1 HDGFL2 PTPN2 MAPK3 SLC25A18 LTA HGF MMP8 ANG EDA2R NTF4 FLT4 CCL3 PA2G4 SPTAN1 TYRO3 CCL11 EFNA5 ANXA1 IL6 AGR2 OCIAD1 CADM3 DBNL AHSG TFF3 MAPK1 CCL23 ARSB BCL2 NAMPT DKK4 ACP5 MB NXPH1 PRSS27 SNX4 LPO VIP TGFB2 MDK HMOX2 BMPER NCR3 TIE1 BMP6 ADGRG5 SPINT1 BCAN PIGR MMP12 MPO SEMA3A SLAMF7 DIABLO KLK11 FETUB PSMA2 VCAM1 ESAM LILRB2 CCL8 CD33 HAVCR2 PTGS2 LY9 CFH FRZB APP COL8A1 ASAH2 SCGB2A1 PTPN6 NLGN4X TYK2 SPARCL1 ARTN TGFBI IL17A PPIB BMP7 TGFBR3 BRF1 KLK4 FCGR2B DUSP3 RETN PLK1 CASP2 GZMA BST1 IL5 ARID3A NID1 CCL19 CDNF AURKB SHBG SERPINA6 BOC PLAT CDC37 MED1 STK16 GNS CST3 ANGPTL3 AMN LRRTM1 IL11RA IL13 MMP17 KLK8 THBS2 RET CAT AKR1A1 BIRC7 PLCG1 ERBB3 POR ADCYAP1 F2 NBL1 IL2RG MFGE8 CXCL10 ACY1 FCN1 KIR3DL2 PRSS3 TK1 HAT1 CHST15 MMP3 ENPP7 PSMA6 HDAC8 EPHB4 RELT IL16 NAAA IGFBP3 DCN WIF1 FGFR3 MAP2K2 PAFAH1B2 IL34 PTPN11 LTA4H ERBB2 IL17RC PDGFB IL33R ACP1 IL17B IGFBP7 PDE9A IGFBP1 PCSK7 IGFBP2 CXCL16 LCK TBP CD48 ACVR1B CMA1 CFL1 GDF5 CCDC80 TNFSF8 INSR BPI DCTPP1 SIGLEC9 CCN4 DLL1 H2AZ1 PLA2G7 HSD17B10 EIF4EBP2 HAPLN1 EPOR OSM IL4R TNFRSF21 ALCAM TPSB2 SIGLEC14 SFRP1 FASLG CD209 LCMT1 PSPN CCN2 HCK CCL17 C6 CCL24 HJV SELP SELE PTK6 FGFR2 PSMD7 PPIE CD55 SIRT2 GCKR BMP1 HPGD EPS15L1 IBSP FGF17 ECE1 CD86 CTSZ AIMP1 TNFRSF6B HMGCR PEBP1 EGFR STC1 YES1 SLPI TNFRSF8 CXCL11 NCAM1 SERPINE1 ZAP70 POSTN SIGLEC7 TNFRSF11B CHIT1 PRTN3 LY86 SERPING1 PRLR SHC1 CCL14 AK1 PCSK9 LSAMP KLK6 CD163 CD200 APOE ROBO3 UFC1 EIF5 ERP29 CAMKK1 IL1RAP PTPN1 GP1BA PPBP FCGR3B ENTPD5 PRKCB CST7 TNNI2 PLA2G2E IL24 HMGB1 STK17B CDH5 ADAMTS4 ICOSLG CNTFR MMP2 RAD51 MAPK14 IL3RA SCARF1 BGN CXCL8 CRK RB1 LCORL COMMD7 PIK3CG CX3CL1 KLRF1 MBL2 MAPKAPK3 EPHB6 PIM1 ERBB4 CAMK1D MASP1 PRL ACAN KLK5 MMP10 HIPK3 SPOCK2 CLEC4M CASP3 BIRC3 PLXNC1 COLEC11 CFP CHST6 CCL27 MIA COL18A1 HSD17B1 TNFRSF1B FGF23 IL22 STIP1 ALPL CCL28 KIR3DS1 ABL2 NRXN3 INHBA CST5 EPHB2 LGALS2 FN1 MATK CD84 KLRK1 IFNG DPT HNRNPK FABP3 CFI PPA1 CD40LG GZMH MDM2 PRDX1 TLR2 FGF6 TNFSF14 TXNDC12 IL19 DYRK3 CA10 SPHK2 IL18BP FAM107A MMEL1 CA6 KLK3 IL17RD ANGPT4 ICAM1 ANGPT2 PLA2G2A CAST IL1R1 CHL1 TNFSF4 OPCML STX1A BMX SPINT2 ADAMTS1 BCAM CNTN2 MAPK13 PARK7 MIF AGT CCL18 ARPP19 CDH2 CLEC11A GFRA3 TNFSF15 ADAMTS5 FABP5 FGF8 MMP16 IL13RA1 DNAJB1 BCL2L1 PLA2G10 CLU MATN3 LGALS4 HP TGFBR2 MAPKAPK5 GPC5 IL2 SKP1 ACE2 FGF9 IL23R TPM2 EPHA2 CRP IL18R1 IL25 CSF3R FGF5 IL22RA1 PRSS22 RPSA IL5RA IGF1 HNRNPAB KLK7 CTSA NAGK CCL22 VTA1 MAP2K1 GFRA1 PLA2G5 PRKCI UCHL1 FCGR2A GPC3 NTRK1 FLRT1 PLAUR IL15RA RPS3 SMPDL3A AGER CKM IL3 ESR1 CKB CFC1 CD200R1 LTF PECAM1 APCS C1S EFNA4 COL23A1 CSF2 GRN CA4 UNC5C TNFSF9 PTEN CLEC7A SERPIND1 SPOCK1 EDAR STAB2 IGF2R TNC CSNK2A1 PDE7A SELL PROK1 PYY DSC3 FGF7 GDF9 TNFRSF14 UBE2L3 CCL1 C1QBP IL27RA ULBP2 IL12RB1 SFTPD FCER2 SERPINE2 CYCS HSPA1A KRT18 TSLP IL1RAPL2 MST1R FCGR1A PPP3R1 GPNMB RTN4R LTBR IL22RA2 PSMA1 CPNE1 PTHLH NCR1 LYVE1 XCL1 FLT3LG PTN CD36 EPHA5 TNFRSF11A ENTPD3 SLITRK5 TKT GSTP1 OLR1 SCARB2 TPT1 PAK5 PGLYRP1 ENTPD1 LEPR ING1 LRP8 PDCD1LG2 GDI2 XRCC6 CYP3A4 SERPINC1 CTSG FCAR SET LYZ PRKCZ TNFRSF12A IMPDH1 WNT7A RPS27A PGK1 CMPK1 MMP14 SERPINF2 IL17D FGF1 SLAMF6 HBEGF CTSE PTK2 CTSB DSG1 IL1B CCL2 PSME3 IL2RA PDE3A NRCAM MATN2 BTK UBE2I IL6R BCL2A1 UBE2N MEPE LGMN GSN UFM1 L1CAM CA1 SERPINA4 PFDN5 CHST2 BSG SOD1 FOLH1 CXCL12 GZMB FUT5 GCG FST BIRC5 TNFRSF10A CD274 PDK1 KIRREL3 CD226 ANXA2 IDUA MAP2K4 SEMA3E TNFAIP6 CBX5 AMH CCL21 CADM1 PAK3 AIF1 CNDP2 SGTA KPNA2 PDGFA NTRK2 FLT3 C2 PRKACA PROC H1-2 PRSS1 CD4 INS MDH1 ADAMTS15 GRK2 ADGRE2 ULBP3 FGF19 DDC GFAP RPS7 LDHB FGF4 CTSH MMP13 DKK3 NOTCH1 IFNL1 JAML AREG NME2 MSLN KLK14 ENG PDGFC IMPDH2 CCNB1 KYNU C5 KAT6A MRC1 EPHA1 MSR1 B2M GOT1 GPI PI3 CSK CDON GRAP2 VEGFC PDE4D JAM2 CST2 BDNF LRIG3 HTRA2 CST6 FGR AURKA F10 CD80 CRLF2 DYNLL1 LAYN GDF2 CDH3 S100A9 PON1 TNNI3 AGRP CAMK2B LRPAP1 TF NRXN1 CCL25 PRKCA CTSC TPI1 C9 CXCL13 CXCL1 NMT1 JAG2 TPO CCL13 CTSV TNFSF11 MRC2 TNFRSF13B WFIKKN1 CCL16 SYNCRIP IGF1R FGFR4 JAK2 ERAP1 LEP LGALS8 IL7R IDE TEK LMNB1 GAPDH CHEK1 MET HNRNPA2B1 IFNL2 SERPINA7 CDKN1B CCL15 ESM1

Column: 41467_2021_21542_MOESM17_ESM.xlsx-Sheet1-Unnamed_2
Caption: We extensively searched the literature for animal models for the 28 proteins (Supplementary Data **14**)  Supplementary Data 14
Genes (33): SHBG NCAM1 IGFBP1 ADIPOQ MET CFI DPT IBSP AGER C1S NOTCH1 BMPR1A LEP TFF3 DKK3 ESM1 CST6 CRP GDF2 WFIKKN2 CFB GHR CTSA LEPR UNC5D POSTN SERPINE1 LGALS3BP JAG1 CFH OMD IGFBP2 SERPINC1

Column: 41467_2021_21542_MOESM19_ESM.xlsx-Sheet1-Unnamed_5
Caption: probes failed SOMAscan QC, leaving a total of 1100 probes for analysis (Supplementary Data **16**)  Supplementary Data 16
Genes (1022): ANGPT2 CA10 PLK1 FABP5 AZU1 C5 PFDN5 SBDS PRKCQ BMPR2 ALPL TNFRSF9 EPOR PTHLH POMC SCARF1 IL20RA HMGCR GDF2 ADAMTS13 IL36R FAP SPOCK2 CA13 GDF11 CTSV MDM2 TK1 DMP1 TNFRSF10A LYN VEGFC L1CAM RETN TGFBR2 HP IBSP CDH1 LRIG3 FAM107A LCK BIRC3 IL18R1 PPA1 PRKCI HAT1 KIRREL3 RARRES2 LGMN PLA2G10 CCL17 MRC1 PDGFA PLG THBS1 CD40LG KIR2DL4 HDAC8 AURKA ARID3A METAP1 DBNL CHL1 IFNL1 MSN CLEC7A PSMA1 NAGK PTH CNTN4 CRIPTO ALCAM TNFRSF14 KLK3 SERPINE1 PPP3R1 MRC2 A2M IL15RA TNFRSF19 CCL4L1 RGMA IL5RA SERPINA5 FRZB CCL25 SFRP1 PLAUR BMP10 AURKB CTSG TNFRSF11B PDE7A GCG PDK1 IL20 DLL1 CAT CCN2 FCRL3 MAP2K1 RPS6KA5 CAST PLA2G2E LTA ING1 LTBR ICOSLG SHC1 FCGR3B CNDP1 IL11 GPT CKB ACAN ESD PLXNC1 C3 CTSD TNFRSF4 RSPO2 EPHB2 HNRNPAB ENPP7 AMH SPON1 PPIA DSG1 CTSC NBL1 PKM TFF3 NCR1 EHMT2 PRKCB FGF16 TNFSF18 KPNA2 GHR HTRA2 FGF18 HINT1 LSAMP BMPER IL17RC INSR DUSP3 ELANE HSPD1 IL37 FYN CDH6 CTLA4 FLT4 TEK HIPK3 NCAM1 FCER2 ANXA6 CXCL16 SEMA6A ROBO3 GPC2 CMA1 UBE2N C1R PDE11A IDS LPO CSF1R ADAMTS15 ERBB3 PAK6 IL13RA1 CA1 FCN2 SNX4 IL19 FGF19 SCT INHBA HDGFL2 MIA SKP1 AK1 OLR1 CNTN2 TG LAYN TPM1 EGFR NAAA TGFB3 LGALS3BP FN1 TNF CAMK2D TNFRSF1A FETUB EIF5A TPT1 TNFSF14 ERP29 IL33R LGALS2 BMP7 UNC5D CD226 NME2 OPCML NTRK1 ENTPD1 PROK1 PECAM1 SERPINA3 C2 PLA2G7 TNFRSF17 HGF FGFR3 CA3 APOE ICAM2 PRSS3 EDA2R NPPB PDE3A CCL23 CFH GOT1 CNTN1 TNFSF9 PRKCD CST3 PGF KRAS MFGE8 SERPIND1 ANGPTL3 FLT3LG SLAMF7 PTEN MAPT CLIC1 STC1 HGFAC GNS RB1 LMNB1 KIT GRN NR1D1 CCL18 DKK1 PSME1 CXCL11 ACY1 CD22 DDR2 IL6 STIP1 MASP1 DNAJC19 SPARCL1 KRT18 NUDCD3 EPHB6 MAPKAPK3 CNTN5 CASP3 NAPA RAN ARTN KIF23 CAMKK1 GNLY EEF1B2 KLKB1 IL22 CD4 APP REN VIP IL5 KDR ABL2 STK17B TNFSF4 HAMP PARK7 SHH FGF9 CYP3A4 SIRT2 PDE5A HSPA1A PON1 SRC NID2 CD36 CYCS GSN KPNB1 ADAM9 CCL13 PCNA TYRO3 C9 CA4 TNNI2 LRPAP1 DYNLRB1 NSFL1C NRP1 MAPKAPK2 IL17B KLK4 DPP7 ECE1 IFNG IL1R1 AIF1 GDF9 FOLH1 GCKR TNFRSF11A METAP2 SPINT1 PLA2G1B F9 PTK6 IL6R TOP1 CADM3 MMP2 TNFSF12 P4HB CPB2 CCL15 IGFBP7 LY9 IL11RA CCL24 CD274 CRP CKAP2 WNT7A CFB ADAMTS5 CDC37 UBE2I VEGFA F2 UBE2L3 FLT3 MATN2 CRK LEPR GRK2 EIF4G2 MMP10 ADGRE2 KYNU PLAT IGF2R CLEC1B UFM1 MMP14 ANXA1 TLR2 BIRC7 EIF5 RAC1 KLRF1 NXPH1 MMP16 IL2RA CDON DNAJB1 KREMEN2 NRCAM ARSA SMPDL3A ACP1 IGFBP6 BCAM TNFSF8 IL34 PTN MAPK14 PSMD7 MAPK8 GSTA3 MPL PDGFC MMP8 FUT3 PSME3 PDGFRB C1S LTA4H THBS4 LILRB1 IDE MICB PRDX1 OCIAD1 PRTN3 MMP1 PLA2G2A BRF1 CCL14 DAPK2 DCN TKT ASAH2 CFHR5 PTPN1 PDCD1LG2 LCMT1 EPHA2 YES1 EPHA10 KIR3DL2 PDGFB S100A9 PGK1 PPIB NGF BCAR3 CFI PTPN6 KLK6 TIMP2 FGR ACVRL1 KLK13 EDAR GSTP1 F7 GPI TPSB2 MMEL1 ICAM1 FER PSMA2 THBS2 COMMD7 STAB2 CNDP2 AGRP TEC ENG FGF8 CTSE CD300C SPINT2 TBK1 TACSTD2 HAPLN1 MAPK12 FGF23 PCSK7 FGF12 KLK5 RASA1 MATN3 PTPN11 ICAM5 SH2D1A GFAP PAFAH1B2 DPT ACE2 BIRC5 PRKCA MFRP CD200 CRISP3 IL3 HCK CALR MPO CLEC11A CA2 TPSG1 IL1A TNFRSF8 SGTA DCTN2 FABP3 RELT IL4R PRKACA COLEC12 RAD51 GDF5 ENTPD5 ESM1 CD5L CCL20 CTSH CCN4 IL12RB1 IL6ST C6 NACA PIGR EPB41 ESR1 IGFBP2 CDNF GP1BA CA6 TGM3 PDXP SLITRK5 NOTCH1 IMPDH1 CASP10 BCAN TNFRSF13C CCNB1 EPHA3 JAM2 IL17RB IL1B ROBO2 CADM1 FUT5 PYY PAK3 AKR1A1 CD33 CSF3 COL18A1 CXCL12 CLEC4M FGF17 TF TNFRSF21 B2M HJV NRXN3 IL22RA2 KLK11 CCL16 C7 ANGPT4 GPC5 ESAM SERPINA6 PRKCG F3 CCL27 CX3CL1 CD55 PPIF UNC5C GAS1 ERAP1 CCL3L1 SLAMF6 F11 CFC1 CDH15 SSRP1 SORCS2 MEPE CDKN1B TNFRSF18 ITIH4 DSG2 TGFB1 MAPKAPK5 H2AZ1 PTGS2 IL27RA SPARC MAPK13 PTK2 TXNDC12 SOD2 IFNL2 TIE1 CCL7 FGF5 MAPK3 TIMP3 MET COL8A1 ADAM12 PDE9A CHST2 LRRTM1 PSMA6 MAPK11 NCR3 SOD1 CFL1 OLFM4 MDK PRL IL7 PRSS1 CPE TSLP GP6 CTF1 PRSS27 BCL2L1 CXCL13 XPNPEP1 TNFRSF25 ARSB GFRA1 TNFRSF6B CCL21 NTRK2 NTN4 POR PAPPA ROR1 ICAM3 BTK SERPINA4 RGMB IL18BP SEMA3A SIGLEC7 KIR3DS1 PAK5 CD109 MMP7 CCL8 EPHB4 CAMK1D GDI2 SERPINE2 TNFSF11 TNNI3 JAM3 NOTCH2 ULBP1 C1QBP PRDX5 ACP5 SPTAN1 CASP2 CPNE1 DIABLO IL17F NCK1 ABL1 ARPP19 CST7 TPI1 MMP13 INS LCORL FSTL3 CMPK1 PROC EFNB3 AIP DYNLL1 GPNMB DKK3 ARG1 WFIKKN1 SHBG TIMP1 BDNF MAP2K2 CD70 CST4 TNFSF15 AGT IL12RB2 ECM1 KLK12 EREG SET FGF4 FAM107B H1-2 UCHL1 ERBB4 HNRNPA2B1 CDC42BPB FGF6 BPI STK16 CDH2 MST1 COLEC11 FGF1 LYVE1 CD200R1 CHEK1 AHSG HNRNPK MDH1 HMGB1 FCN3 GRAP2 BOC IGFBP4 PIM1 EPHA1 SERPINF2 IL18RAP POSTN SCARF2 PLA2G5 IL1RAP PRKCZ TNFRSF12A MAP2K4 SPHK1 SFN BST1 LRP8 NTF3 CHST6 SERPING1 CSNK2A1 SLC25A18 IGF1R DDC BMP1 EFNA5 CHEK2 LIFR CA7 BMP6 FST HAVCR2 DDX19B ADAMTS4 ADCYAP1 IL22RA1 IFNGR1 CCL5 CDH12 IL7R FCAR SERPINA7 PRLR LILRB2 AGER PRSS2 DLL4 RPS6KA3 EDA SELE CFD ZAP70 CXCL8 TNFAIP6 LY86 CSF1 LTF ACVR1B TYK2 ETHE1 CD48 CHST15 TGFBR3 PTPN2 CXCL6 SLPI TNFSF13B SELL IFNA2 MICA JAK2 CTSA PRSS22 TNC SYNCRIP CCL3 ADAMTS1 IL10RB SST PROS1 CD84 IGFBP1 MBD4 ATP5F1B CSK CSF2 IGFBP5 WFIKKN2 BMPR1A IL17D CHIT1 KNG1 KLK8 NID1 CXCL1 GFRA2 IL1RAPL2 PEBP1 CTSZ LDHB MMP12 PF4 RPS3 SNRPF AGR2 CST5 CFP CAMK2B RBP4 RPS27A F10 CRTAM IDUA LIN7B MSLN PDPK1 PLCG1 KLK7 DHH RTN4R TPO GZMB HSPA8 PPBP EFNA4 SIGLEC14 AMN FGF2 TFPI ANGPT1 CA9 ERBB2 IL2 SCGB2A1 CD207 CRLF2 CAPG JAML LGALS4 IMPDH2 APOB HS6ST1 EPHA5 XRCC6 XCL1 APOD TBP CDH5 DDR1 AKR7A2 CCL28 UFC1 MBL2 ASGR1 FASLG GZMA ANG NRXN1 IL25 RET CCL2 CD163 CHRDL1 CAMK2A FCN1 DKK4 HPX DYRK3 DSC3 BCL2A1 PSPN JAG2 CD209 SELP SIGLEC6 FCGR1A SIGLEC1 PGD NLGN4X APCS SERPINC1 AREG MMP9 MATK HBEGF PPID VCAM1 CD80 HSD17B1 NAMPT EPO IGF1 SFTPD CD86 IL17A AIMP1 ANP32B COL23A1 IL3RA RBM39 LYZ AFM COTL1 CSF3R VTA1 FGFR4 LEP TGFBI CCL22 SERPINA1 HIBADH CXCL10 MED1 IL17RD LRRTM3 CCDC80 SEZ6L2 SPOCK1 RPS7 SCARB2 CBX5 TMPRSS15 CTSB SPHK2 NTF4 SIGLEC9 NCR2 TNFRSF13B NMT1 GPC3 CST1 IL16 MMP17 IGFBP3 GREM1 HPGD PIK3CG MSR1 IL23R FGF10 PDE4D PCSK9 CLU EIF4EBP2 DCTPP1 GFRA3 FGFR1 BMX CCL19 MST1R PI3 KLK14 FGF7 PES1 CXCL5 NANOG MMP3 FLRT1 MIF CCL11 MB HSD17B10 BSG GZMH TGFB2 TYMS CST6 JAG1 SEMA3E CTSS NPPA ULBP3 IL10 IL24 LGALS8 DKKL1 BCL2 ENTPD3 IL13 YWHAB OMD PGLYRP1 CNTF CCL1 FGF20 PPIE ADGRG5 FGFR2 IL4 WIF1 TNFRSF1B STX1A CDH3 MAPK1 PA2G4 ADIPOQ CST2 EPS15L1 KLRK1 KAT6A GAPDH CNTFR IL17RA ANXA2 RTN4 ULBP2 RPSA PDE2A TPM2 BGN CKM PPY HMOX2 EIF4A3 IL2RG OSM

Column: 41467_2021_21542_MOESM7_ESM.xlsx-Sheet1-Unnamed_2
Caption: the BMI–protein associations using the published INTERVAL associations16 and additionally attempted replication of these 18**4**  Supplementary Data 4
Genes (179): LEP NRP1 C1S PSPN CTSZ NCAM1 DKK3 AGER IGFBP2 WIF1 KLK8 RTN4R SERPING1 GHR F9 SERPINC1 CCDC80 MIF HDGFL2 CST2 IGF1R SERPINA4 IGFBP3 CTSS ADAMTS15 CFH THBS4 IL18R1 BOC DKKL1 MFGE8 MDH1 CCL18 TNFRSF11B SERPINE1 LGALS4 SELE ROR1 UNC5D CRP F2 IGF1 NAMPT APCS KLK14 TGFBR3 KIT ESAM HNRNPAB ANGPT2 CFP SIGLEC7 JAG1 BCL2A1 CTSA GFRA1 CTSV CCL25 KYNU TNFAIP6 WFIKKN2 VCAM1 CD163 ACY1 FN1 CD200 PTPN11 CNTFR BMP1 MIA AGRP KLK7 SPINT1 ERBB3 CADM1 CCL22 IL1R1 BMPR1A GPI TNFRSF1A PPP3R1 PRSS1 CCL21 POSTN EGFR AKR1A1 IL1RAP REN CCL28 POR SOD2 ESM1 GPC3 ERP29 LGALS3BP C5 IDUA IGFBP1 MMP2 CNTN4 TFF3 THBS2 CPE HJV HNRNPA2B1 BGN SET APOB MAP2K1 CFI DPT S100A9 CYP3A4 BCAN LRP8 FGF19 ADAMTS13 C7 RGMB PLAT IGFBP4 CD36 MET IL16 TNFSF18 OPCML CNTN5 CHL1 DKK4 A2M CST6 SHBG CA3 GDI2 CA6 APOD TF NRXN3 GSN IL17RB FLT3 LSAMP FCER2 RET CFB CAST CHRDL1 B2M AMH NRXN1 ADIPOQ TEK KLK11 HSPA1A NRCAM CCL16 MATN2 PEBP1 FSTL3 TNC C1QBP ENPP7 OMD SLITRK5 DIABLO EPHB6 NOTCH1 CTSH CNTN1 IBSP CST5 AGT EDA AIF1 PLA2G7 NTF3 TFPI GDF2 IGFBP5
